Gene lists read by software from the paper's tables and supplementary files (Rummagene). Names were converted to human gene symbols, whatever the organism studied; row order is not kept.

Genes (734): RAB27A, GNPTG, NAMPT, CCDC88B, SPTA1, BCL11A, ALDH1A3, PYGL, HSDL2, HLA-DQA1, GLS, TOLLIP, CSK, CTSS, CD48, NECAP2, PAK2, PEBP1, CFAP119, EIF2S1, HCK, DDAH2, PVALB, MSRB2, MTFR2, ITGB7, ELMO1, TLE3, ERO1A, GATA3, DNAJC19, IKBKG, RUNX3, DCXR, CWF19L1, EMILIN2, HAPLN3, LYN, ABCA12, S100A4, TPD52, NDUFC2, FREM2, EXOC5, GRAP2, ZNF267, FKBP10, CYB5R4, SEC24A, ECI2, PTGDS, TAP1, INPP5D, SAMHD1, STC2, SLC25A13, PIGT, GIMAP4, MAP3K7, NDUFAF3, LCK, ASAP1, TTK, ICAM3, PXDNL, VAMP7, CTPS1, DIAPH3, CBFB, FBXO15, SUPT16H, ANG, USE1, ABI3, NCKAP1L, UGCG, SERPINA6, SLC2A6, C16orf89, MTOR, PRKACB, AIF1, APOA1, MOXD1, SCRN2, PTPRJ, OLFML3, TMX1, GPNMB, PTX3, PIK3AP1, INPP5J, MCM3, S100A9, RERG, DOK2, EPB41L5, CDK1, NUCB2, PLAT, SERPINB6, CCDC88A, LSM6, STMN1, EPHB2, SERPINE2, CERS4, CCNK, TCOF1, LIMS1, RFC4, CD38, MSN, STK38, ERLIN2, STK4, SERPINB8, NAT1, ACTR2, SYAP1, DPM3, DDAH1, SEMA3B, CYP2A6, PKIB, RRM2, MCM2, MCM5, PLCG2, CELF2, UNC13D, SELL, TMPRSS6, FOLR2, LMNB1, KLC4, QKI, MYO1F, CYBB, IFT140, JUND, MICOS13, PNP, DHRSX, RIF1, ARHGAP26, MDH1B, PPP1R18, ROCK1, PGRMC2, EML4, PDZK1, IDO1, SEL1L3, DGKA, CASP6, ANP32E, LBP, HLA-DRB1, SMG1, CUTA, UBR4, IVNS1ABP, C2, BTF3, RPS6KA3, SFXN2, NRAS, AKR1B10, AZU1, CD3D, NSUN2, GANC, MSLN, CAMK2B, CRLF3, RNF138, OPA1, SERPINB9, DUSP23, PALM, PTGIS, HEBP1, CETN2, FABP7, HLA-DMA, SCCPDH, ITGB2, IL4I1, UGP2, INSR, RAP2B, DHX38, ARHGAP25, BAIAP2, SMPDL3B, SLC43A3, RFTN1, ARL3, NFATC2, PIK3CD, SLC39A6, IL16, PLCH1, FANCD2, RAB26, TKFC, DEK, SPTAN1, SNRPA1, SEPTIN1, CLIC2, ECI1, ITGAX, MUC6, KDM2A, ARRB2, CD151, KCNN4, PLCD4, RABEP1, NEU1, ZAP70, ANKRD13A, PTPN6, COA3, ATRIP, CD163, TMOD1, DYNC2H1, GTPBP4, GBP1, FMO5, PPP2R5C, GOLPH3L, A2ML1, YBX1, FDPS, STBD1, SPR, NCF2, HGFAC, KIF2A, PSAT1, WIPF1, NASP, PSMD7, LMAN2L, DPYD, ACY3, PGLYRP2, ZBED8, CPSF2, KPNA3, PHYHD1, CYRIA, FIS1, RCSD1, SASH3, FERMT3, PRKAR1A, CYP1B1, PSMB9, TPX2, CBX2, ANXA9, HLA-F, ORC1, TAP2, DCAKD, ALAD, FYTTD1, MINDY1, KCMF1, RAB5B, GBP2, NPC1, SYNE3, LMNB2, XPO4, TIGAR, TOP2A, ACSL4, THSD4, SORT1, KCTD21, CXCL13, FNBP1, SMAP2, CAPZA1, FCER1G, BCHE, CUTC, DNAJC11, FRAS1, PRKCH, VAV1, PSIP1, SPAG17, ARPC1B, ATP2A3, USP15, MBNL1, TECR, RELB, CASP1, CELSR2, C1QB, DCPH1, RETSAT, PRDM1, XPNPEP1, PSMC1, TBC1D9, PRSS8, CD74, SLC1A3, UQCC3, CSAD, AMACR, SUOX, ANKRD44, FLYWCH2, NOD1, NCK1, ARHGAP45, FMNL2, PIMREG, IL18, MYBL2, CD247, RUNDC1, IGF2BP3, ITGB6, ASF1B, GRB7, COX6C, TAGAP, RPIA, EHBP1L1, NIN, SETX, RENBP, GCA, REPS2, HLA-DPB1, ARHGAP30, DDX46, DOCK11, C10orf90, SRRM1, NAT14, HP1BP3, HNRNPH1, PSMB10, GNE, NT5C2, FTSJ3, ELP2, CORO1A, RAB30, BIRC6, ZGRF1, FEN1, HLA-DRA, ADA2, DNMT3A, RARRES1, CTH, HMGCL, NCAPD2, ATG3, PRKCB, COPZ1, BIN1, ERAP1, MGST2, EML5, MAN2B1, ARAP2, IDH3A, CDIPT, MOB1A, VASP, SLC24A4, CYB5R1, PAPLN, NAA50, NFKBIE, CLEC3A, ETFA, KLC3, CTPS2, IFI16, QDPR, CD3E, BCAT2, KPNA2, HLA-E, MNDA, TCEAL4, PYHIN1, MMP12, DOCK2, ARPC2, STAT1, TMPRSS4, NUP93, IDH2, SELENBP1, NFKB2, SLC7A1, NCF4, ICAM1, STK10, GTF3C3, ACAP2, EXO5, GNG2, SLC25A16, DNMT1, BMPR1B, ERI1, COTL1, GZMA, LCP2, FMNL1, MKI67, ARMC5, GBP5, PTPN2, NME3, TTC7A, CHMP2A, AKAP13, BLOC1S1, FMO1, GP2, ACOT9, P2RX7, MAGI2, GIMAP7, PEX11G, ACOX2, NELFA, S100A7, MRC1, TFRC, CENPE, PDP1, FYB1, ABCC3, GBP4, SMCHD1, ENSA, SIRPA, MTM1, LAP3, PLEKHF1, TNFAIP2, SLFN5, S100A8, EDF1, PEX11B, CIT, LBR, PPARGC1B, TOR4A, ARHGAP9, GM2A, MRPL54, FAM114A1, MYG1, LYZ, NUP50, PRSS23, TRIM22, MCM7, PARP4, ACHE, CAP1, EXOSC8, TCERG1, CYBRD1, TUBGCP3, C1GALT1, TCL1A, DDX21, KYNU, IGFBP5, HLA-DPA1, BAZ1A, ARHGEF1, NEBL, SEPTIN6, IRAG2, FIRRM, AGR3, MYO6, EVL, CNOT1, FGL2, SDF2, AKR7A3, NUMA1, RAB29, GGA3, TGM2, GNA13, NR3C1, HVCN1, HLA-DOA, NENF, ATAD2, AP1B1, HCLS1, PRF1, ERBB2, CYP4X1, SOD1, PSMB3, MYO1G, PTPRE, SORBS3, BTD, CARD6, RAP1A, CFLAR, PDK1, TYMP, RAC2, PRX, MUC16, HK3, CCDC126, KMO, PFKP, PEX5L, LAMTOR2, RASAL3, IL17REL, NDUFV3, CA5B, CAMK2D, IGF1R, TRAPPC4, GIMAP1, EPS15, FMO4, CTSL, PADI2, WDR13, ESCO2, IGLL5, SLC16A7, GRK2, SH3KBP1, PRODH, CATSPERG, VCAM1, REM1, DDX3X, CUL4A, MYO9B, SMOC2, WNT7A, AOC1, CHI3L1, GLIPR2, CTSC, U2SURP, USP34, CCDC40, NFIC, VRK1, SLCO2B1, RMND1, WDFY1, ECHDC3, SDSL, CPVL, B4GAT1, COL6A5, RAB12, PRUNE1, IGFALS, MZB1, PITPNM2, DNAJC13, CD14, FMR1, CLINT1, ADGRE5, TMOD3, CCDC57, VPS13C, USP9X, MAP2K1, UBLCP1, KYAT1, PIP4K2A, COL6A6, SLC25A5, DOCK8, AGFG1, SH3BP1, NUDT9, PDLIM5, TSTD1, C3, DIAPH1, GZMK, TNFAIP8, MMP9, SNX8, PITPNB, MVB12A, METTL26, MTF2, ACSL1, GLYATL2, BIN2, GMFG, SIRPB1, ACTB, FAAH, ACADSB, ARPC5, ACSL5, SIRT3, CENPF, WDR91, CORO1C, SERPINI1, DYNLL1, IREB2, TMEM41B, CNPY2, MRPL24, RASSF5, RBP7, KARS1, THEMIS2, KPNA4, ENTPD8, SEC14L1, CDK7, CSF1R, FPGT, ITGAL, SYBU, TMPO, BCAN, DDX5, ENO1, OTUD7B, WDFY4, WTAP, RECQL, DOK3, LAIR1, DMXL2, ACADS, COL2A1, WARS1, ELMOD2, PIP4K2B, PNMT, ARHGAP4, KIF11, GIT2, WDR36, GALK2, RBM15, RAB18, HDHD3, NUP153, SMC2, NUDT2, RASA3, SIAE, FLOT1, HPD, SNX29, OCIAD1, GMIP, XPO6, THNSL1, NUDT16L1, CGN, SYNE2, TGIF1, ACAT1, ENPP1, ME2, CARD19, PTPRC, NMI, KCNAB2, FN3K, LRSAM1, ACAP1, ITSN2, POMGNT2, OSCP1, GAMT, PARD6B, PMVK, NPY1R, BTAF1, CYRIB, APBB1IP, AGO2, PSME4, VPS37C, ITIH1, FCER2, CLIC6, MX2, PGK1, MAGED2, BPIFB1, EVA1B, BTK, ACAA1, LCP1, CDH2, ECHDC2, ETNK2, SYTL4, CHMP4C, RAP2A, CACNA1E, RUFY3
Column: pr1c00243_si_008.xlsx-Sheet1-Unnamed_1
Caption: pr1c00243_si_008.xlsx

Genes (485): ACY3, PLCD4, MMP9, CLINT1, TSTD1, AOC1, FMO5, STK4, SYAP1, ACSL4, RFTN1, HSPA9, CNPY2, GNPTG, TECR, GATA3, ACADS, PDLIM5, GLIPR2, WARS1, WDR36, FMNL1, SOD1, PLCH1, TOP2A, CD38, DNAJC19, PARP4, CUL4A, ACAA1, NFKB2, IL18, TMPO, ERI1, OPA1, FAM114A1, AMACR, IGF1R, FKBP10, TIGAR, GP2, TLE3, NFKBIE, CDIPT, ESCO2, NUP93, ARL3, SLC24A4, NR3C1, PYGL, A2ML1, TPD52, RPIA, FLOT1, NUDT16L1, NUCB2, QDPR, TGIF1, CBX2, SEPTIN1, PGRMC2, ERAP1, MYG1, DCAKD, MRC1, ARHGAP45, EXOC5, HGFAC, CYB5R1, NME3, DDX3X, DHRSX, NRAS, PIGT, IRAG2, SMAP2, CFLAR, NUP50, UBR4, PDP1, LMNB2, PTGDS, FNBP1, LIMS1, ZBED8, FGL2, TMOD3, DDAH1, OLFML3, DHX38, SEPTIN6, RAP1A, GPNMB, SOD2, SDF2, WDFY4, FYTTD1, ACOT9, CSF1R, KMO, FOLR2, CSAD, KLC4, SMC2, MYO9B, FMNL2, RUNDC1, BIRC6, LCK, MCM2, STC2, FMR1, NASP, MYO1F, CD151, GGA3, KCNN4, RFC4, HSDL2, P2RX7, RBM15, PYHIN1, CUTA, RAB12, FPGT, COTL1, STK10, NELFA, MYO6, ENSA, ERBB2, AGFG1, REM1, GRAP2, NIN, HVCN1, CAP1, FMO1, SUOX, ASF1B, RERG, MNDA, RUFY3, GBP1, RAB26, PXDNL, ATAD2, RAB5B, ARMC5, HLA-F, XPO4, EDF1, FABP7, NAMPT, MCM5, DCPH1, GNB1, SMOC2, CD247, SRRM1, SYBU, CDK1, SYNE2, NCF2, SNX8, CDK7, ME2, TOR4A, PLCG2, BIN2, MSLN, AP1B1, RAP2A, LCP1, FABP9, BAZ1A, PLAT, CAPZA1, PTPN2, WDR13, IGFBP5, ENPP1, ASAP1, HEBP1, MCM3, CPVL, WDFY1, IFI16, BCAT2, SELENBP1, DNMT1, RAB29, PDK1, SPTAN1, AKR7A3, NAT1, MAGI2, GTPBP4, BSCL2, PEBP1, NOD1, PARD6B, CLIC6, HLA-DMA, RAB30, NUDT9, DOK2, CASP1, TAGAP, CD14, DMXL2, FERMT3, WIPF1, ACOX2, HLA-DRB1, SYNE3, RUNX3, REPS2, GMFG, GBP2, AGO2, CD3D, HCLS1, LAIR1, EVL, PNMT, INPP5D, PRDM1, MBNL1, ITSN2, MSN, SFXN2, SELL, BTK, HDHD3, SPTA1, NCK1, EML4, ACSL5, PTPRJ, ATRIP, DCXR, FIS1, GRIK4, MUC16, RAB18, ECI1, ORC1, MTF2, TMOD1, STBD1, CENPE, PEX5L, CASP6, COA3, SMG1, DOCK8, NMI, HLA-DRA, RAP2B, ACTB, USE1, UQCC3, CSK, CD3E, NAT14, SASH3, GRB7, ATG3, MYO1G, GNA13, CNOT1, ACAP2, KARS1, BTD, THSD4, CPSF2, MAGED2, FDPS, SLC25A16, GBP4, MOB1A, NAA50, NUMA1, AIF1, IVNS1ABP, RMND1, MICOS13, DPYD, PIMREG, FYB1, ECI2, ZGRF1, PGK1, BTAF1, LMNB1, U2SURP, RIF1, DEK, FRAS1, ACTR2, KCMF1, GAMT, DPM3, HLA-DPA1, MTM1, NDUFC2, MGST2, TYMP, CPT1C, USP9X, TTC7A, TCL1A, PSMD7, STK38, NEBL, DOK3, YBX1, EVA1B, VCAM1, ACADSB, TMX1, JUND, WNT7A, PNP, IL4I1, PMVK, EXO5, HK3, MDH1B, RENBP, RASA3, CTH, SNX29, MOXD1, TTK, NENF, GALK2, HMGCL, GMIP, OSCP1, PTPRC, DGKA, FMO4, TAP2, ARPC2, KYNU, SYTL4, NPC1, ETNK2, PRSS8, ANXA9, PSME4, CRLF3, PSIP1, ACAT1, ERO1A, ADA2, STAT1, CETN2, FEN1, EPS15, LBP, MCM7, C1QB, PSMC1, DDAH2, TAP1, LYN, IGLL5, SLFN5, SUPT16H, SLC25A13, ZAP70, IKBKG, IREB2, SIAE, FCER2, UGP2, KDM2A, NCF4, CLIC2, GBP5, MUC6, BTF3, TCERG1, DDX46, HCK, ITIH1, EPHB2, ICAM3, ABI3, IDH2, DDX5, ERLIN2, KIF2A, HNRNPH1, NUDT2, ALAD, ROCK1, XPO6, SCRN2, PTX3, CARD6, CWF19L1, FAAH, CENPF, VASP, CUTC, TPX2, CD48, WDR91, MVB12A, BIN1, MZB1, CELF2, APOA1, PADI2, KLC3, TFRC, NPY1R, ARPC1B, PAK2, TKFC, FBXO15, IDH3A, ACSL1, PTPRE, PALM, CORO1A, GANC, MSRB2, STMN1, VAMP7, VAV1, ETFA, CCDC88A, TGM2, CCNK, ARRB2, NEURL1, GIT2, CERS4, LCP2, QKI, RAC2, MMP12, HLA-DPB1, DOCK2, IL16, ACAP1, SETX, INSR, FN3K, MTOR, C2, SIRPA, COX6C, RELB, NSUN2, DDX21, ARPC5, AGR3, VRK1, ENO1, FREM2, MX2, ARAP2, KIF11, COPZ1, LBR, C3, ICAM1, GNE, ELP2, SDSL, MTFR2, SAMHD1, ABCC3, SCCPDH, LSM6, NFIC, PFKP, PTGIS, ELMO1
Column: pr1c00243_si_008.xlsx-Sheet1-Unnamed_2
Caption: pr1c00243_si_008.xlsx

Paper: PMC8155562
